Gene lists read by software from the paper's tables and supplementary files (Rummagene). Names were converted to human gene symbols, whatever the organism studied; row order is not kept.

Genes (342): A2M ACLY ACTA2 ACTB ACTBL2 ACTN1 ACTN4 ADSS2 AFP AGRN AHCY AKR1B1 ALB ALDH1A1 ALDH2 ALDH3A1 ALDOA ANP32A ANP32B ANP32E ANXA2 ANXA3 ANXA4 ANXA5 ANXA6 AP3B1 AP3B2 AP3D1 APEX1 ASPH ATIC ATP2A2 ATP5F1B BRIX1 C1QBP CALR CANX CAP1 CAPN1 CAPZB CCT8 CDK11A CEBPZ CLIC1 CLTC CLTCL1 COPA CPNE3 CTR9 DAP3 DCAF1 DDB1 DDX17 DDX18 DDX21 DDX27 DDX5 DHX15 DHX30 DHX36 DHX9 DKC1 DPP3 DYNC1I2 EBNA1BP2 ECH1 EEF1A1 EEF1A2 EEF1G EEF2 EFTUD2 EIF2A EIF3A EIF3B EIF3CL EIF3E EIF3L EIF4A1 EIF4A3 EIF5A EIF6 EMG1 ENO1 EPHX1 ESYT1 EZR FKBP4 FLNA FLNB FLNC FTH1 G6PD GANAB GAPDH GAR1 GBE1 GCLC GDI1 GDI2 GLO1 GPC1 GPI GRWD1 GSTP1 H1-2 H1-5 H2AC1 H2AZ2 H2BC13 H2BC21 H3C15 H4C1 HADHA HARS1 HEATR1 HNRNPA2B1 HNRNPC HNRNPCL1 HNRNPF HNRNPH1 HNRNPK HNRNPM HNRNPR HNRNPU HNRNPUL1 HNRNPUL2 HSP90AA1 HSP90AB1 HSP90B1 HSPA1A HSPA1L HSPA5 HSPA8 HSPA9 HSPBP1 HSPG2 HTATSF1 IDE IL18 ILF2 IQGAP1 ITGB1 IWS1 KARS1 KPNB1 KYNU LAMP2 LARS1 LCP1 LDHA LDHB LEO1 LMNA LMNB2 LOC112694756 LRPPRC MACROH2A1 MACROH2A2 MAP1B MDH2 MOV10 MRPL1 MRPL13 MRPL15 MRPL17 MRPL18 MRPL19 MRPL2 MRPL23 MRPL37 MRPL38 MRPL39 MRPL45 MRPL49 MRPS22 MRPS23 MRPS27 MRPS28 MRPS30 MRPS34 MRPS9 MSN MVP MYBBP1A MYG1 MYH9 MYO1E NAP1L1 NME1 NOC2L NOP2 NPEPPS NPM1 NRCAM NUCLEOLIN NUDT21 OLA1 P4HB PABPC1 PABPC4 PAF1 PAFAH1B2 PAFAH1B3 PCNA PDIA3 PDIA4 PDIA6 PELP1 PES1 PFAS PFKP PGAM2 PGD PLD3 PLEC PLS1 PLS3 POP1 POR PPA1 PPIB PRDX1 PRDX3 PRDX4 PRKDC PRMT1 PRPF8 PSAT1 PSMD1 PSMD6 PTCD3 PUM1 PURA QARS1 RAB1A RALY RANGAP1 RARS1 RBBP4 RBM8A RDX RNPEP RNPS1 RO60 RPF2 RPL10A RPL11 RPL12 RPL15 RPL18 RPL26L1 RPL35A RPL4 RPL5 RPL6 RPL7 RPL7A RPL8 RPLP0 RPLP1 RPLP2 RPS15A RPS18 RPS2 RPS3 RPS4X RPS6 RPS8 RPS9 RRBP1 RRP12 RRP9 RRS1 RSL1D1 RUVBL1 SAP130 SERPINB1 SERPINB6 SERPINC1 SET SF3B1 SFN SLA2 SLC1A5 SLC2A1 SLC3A2 SND1 SNRNP200 SNRPA SNRPB SNRPD1 SNRPD2 SOD1 SPTAN1 SPTBN1 SRP72 SRSF1 SSB SSBP1 SSRP1 ST13 SUPT16H SUPT5H SYNCRIP TALDO1 TEX10 TFG TGM2 TLN1 TOP1 TP53I3 TPM1 TPM2 TPM3 TPM4 TSN TUBA1C TUBA4A TUBB4B TXNDC5 TXNRD1 UBA1 UBC UBTF UCHL1 UGDH UPF1 USP7 VCL VCP VIM WDR18 XRCC5 XRCC6 YBX1 YBX3 YWHAB YWHAE YWHAG YWHAH YWHAQ YWHAZ
Column: media-1.xlsx-GeneLists-Symbol
Caption: of potential autoAgs, with 26 up- and 36 down-regulated being DS-affinity proteins (Fig. 5, **Supplemental Table 1**)

Genes (341): A2M ACLY ACTA2 ACTB ACTBL2 ACTN1 ACTN4 ADSS2 AFP AGRN AHCY AKR1B1 ALB ALDH1A1 ALDH2 ALDH3A1 ALDOA ANP32A ANP32B ANP32E ANXA2 ANXA3 ANXA4 ANXA5 ANXA6 AP3B1 AP3B2 AP3D1 APEX1 ASPH ATIC ATP2A2 ATP5F1B BRIX1 C1QBP CALR CANX CAP1 CAPN1 CAPZB CCT8 CDK11A CEBPZ CLIC1 CLTC CLTCL1 COPA CPNE3 CTR9 DAP3 DCAF1 DDB1 DDX17 DDX18 DDX21 DDX27 DDX5 DHX15 DHX30 DHX36 DHX9 DKC1 DPP3 DYNC1I2 EBNA1BP2 ECH1 EEF1A1 EEF1A2 EEF1G EEF2 EFTUD2 EIF2A EIF3A EIF3B EIF3CL EIF3E EIF3L EIF4A1 EIF4A3 EIF5A EMG1 ENO1 EPHX1 ESYT1 EZR FKBP4 FLNA FLNB FLNC FTH1 G6PD GANAB GAPDH GAR1 GBE1 GCLC GDI1 GDI2 GLO1 GPC1 GPI GRWD1 GSTP1 H1-2 H1-5 H2AC1 H2AZ2 H2BC13 H2BC21 H3C15 H4C11 HADHA HARS1 HEATR1 HNRNPA2B1 HNRNPC HNRNPCL1 HNRNPF HNRNPH1 HNRNPK HNRNPM HNRNPR HNRNPU HNRNPUL1 HNRNPUL2 HSP90AA1 HSP90AB1 HSP90B1 HSPA1A HSPA1L HSPA5 HSPA8 HSPA9 HSPBP1 HSPG2 HTATSF1 IDE IL18 ILF2 IQGAP1 ITGB1 IWS1 KARS1 KPNB1 KRR1 KYNU LAMP2 LARS1 LCP1 LDHA LDHB LEO1 LMNA LMNB2 LRPPRC MACROH2A1 MACROH2A2 MAP1B MDH2 MOV10 MRPL1 MRPL13 MRPL15 MRPL17 MRPL18 MRPL19 MRPL2 MRPL23 MRPL37 MRPL38 MRPL39 MRPL45 MRPL49 MRPS22 MRPS23 MRPS27 MRPS28 MRPS30 MRPS34 MRPS9 MSN MVP MYBBP1A MYG1 MYH9 MYO1E NAP1L1 NME1 NME2 NOC2L NOP2 NPEPPS NPM1 NRCAM NUCLEOLIN NUDT21 OLA1 P4HB PABPC1 PABPC4 PAF1 PAFAH1B2 PAFAH1B3 PCNA PDIA3 PDIA4 PDIA6 PELP1 PES1 PFAS PFKP PGAM2 PGD PLD3 PLEC PLS1 PLS3 POP1 POR PPA1 PPIB PRDX1 PRDX3 PRDX4 PRKDC PRMT1 PRPF8 PSAT1 PSMD1 PSMD6 PUM1 PURA RAB1A RALY RANGAP1 RARS1 RBBP4 RBM8A RDX RNPEP RNPS1 RO60 RPF2 RPL10A RPL11 RPL12 RPL15 RPL18 RPL26L1 RPL35A RPL4 RPL5 RPL6 RPL7 RPL7A RPL8 RPLP0 RPLP1 RPLP2 RPS15A RPS18 RPS2 RPS3 RPS4X RPS6 RPS8 RPS9 RPSA RRBP1 RRP12 RRP9 RRS1 RSL1D1 RUVBL1 SAP130 SERPINB1 SERPINB6 SERPINC1 SET SF3B1 SFN SLC1A5 SLC2A1 SLC3A2 SND1 SNRNP200 SNRPA SNRPB SNRPD1 SNRPD2 SNRPG SOD1 SPTAN1 SPTBN1 SRP72 SRSF1 SSB SSBP1 SSRP1 ST13 SUPT16H SUPT5H SYNCRIP TALDO1 TEX10 TFG TGM2 TLN1 TOP1 TP53I3 TPM1 TPM2 TPM3 TPM4 TSN TUBA1C TUBA4A TUBB4B TXNDC5 TXNRD1 UBA1 UBC UBTF UCHL1 UGDH UPF1 USP7 VCL VCP VIM WDR18 XRCC5 XRCC6 YBX1 YBX3 YWHAB YWHAE YWHAG YWHAH YWHAQ YWHAZ
Column: nihpp-2021.02.21.432171.nxml--Gene
Caption: cellular protein extracts, with 214 protein having strong affinity and 134 having intermediate affinity (**Table 1**)  DS-affinity autoantigenome from human A549 cellsdownA2MACLYACTA2ACTBACTBL2ACTN1ACTN4ADSS2AFPAGRNAHCYAKR1B1ALBALDH1A1ALDH2ALDH3A1ALDOAANP32AANP32BANP32CANP32EANXA2ANXA2P2ANXA3ANXA4ANXA5ANXA6AP3B1AP3B2AP3D1APEX1ASPHATP2A2ATP5BBRIX1C1QBPCALRCANXCAP1CAPN1CAPZBCCT8CDK11ACEBPZCLIC1CLTCCLTCL1COPACPNE3CTR9DCAF1DDB1DDX17DDX18DDX21DDX27DDX30DDX48DDX5DDX9DHX15DHX36DKC1DPP3DYNC1I2EBP2ECH1EEF1A1EEF1A2EEF1GEEF2EFTUD2EIF2AEIF3AEIF3BEIF3CLEIF3EEIF3LEIF4A1EIF5AEMG1ENO1EPHX1ESYT1EZRFKBP4FLNAFLNBFLNCFTH1G6PDGANABGAPDHGAR1GBE1GCLCGDI1GDI2GLO1GPC1GPIGRWD1GSTP1H2AFRH2AFVH2AFYH2AFY2HADHAHARSHEATR1HIST1H1BHIST1H1CHIST1H2BLHIST1H4JHIST2H2BEHIST2H3AHNRNPA2B1HNRNPCHNRNPCL1HNRNPFHNRNPH1HNRNPKHNRNPMHNRNPRHNRNPUHNRNPUL1HNRNPUL2HSP70THSP90AA1HSP90AA2HSP90AB1HSP90B1HSPA1AHSPA5HSP70BHSPA8HSPA9HSPBP1HSPG2HTATSF1IDEIL18ILF2IQGAP1ITGB1IWS1KARSKPNB1KRR1KYNULAMP2LARSLCP1LDHALDHBLEO1LMNALMNB2LRPPRCMAP1BMARSMDH2MOV10MRPL1MRPL13MRPL15MRPL17MRPL18MRPL19MRPL2MRPL23MRPL37MRPL38MRPL39MRPL45MRPL49MRPS22MRPS23MRPS27MRPS28MRPS29MRPS30MRPS34MRPS39MRPS9MSNMVPMYBBP1AMYG1MYH9MYO1ENAP1L1NCLNME1NME2NOC2LNOP2NPEPPSNPM1NRCAMNUDT21OLA1P4HBPABPC1PABPC4PAF1PAFAH1B2PAFAH1B3PCNAPDIA3PDIA4PDIA6PELP1PES1PFASPFKPPGAM2PGDPLD3PLECPLS1PLS3POP1PORPPA1PPIBPRDX1PRDX3PRDX4PRKDCPRMT1PRPF8PSAT1PSMD1PSMD6PUM1PURAPURHQARSRAB1ARALYRANGAP1RARSRBBP4RBM8ARDXRNPEPRNPS1RO60RPF2RPL10ARPL11RPL12RPL15RPL18RPL26L1RPL35ARPL4RPL5RPL6RPL7RPL7ARPL8RPLP0RPLP1RPLP2RPS15ARPS18RPS2RPS3RPS4XRPS6RPS8RPS9RPSARRBP1RRP12RRP9RRS1RSL1D1RUVBL1SAP130SERPINB1SERPINB6SERPINC1SETSF3B1SFNSLC1A5SLC2A1SLC3A2SND1SNRNP200SNRPASNRPBSNRPD1SNRPD2SNRPGSOD1SPTAN1SPTBN1SRP72SRSF1SSBSSBP1SSRP1ST13SUPT16HSUPT5HSYNCRIPTALDO1TEX10TFGTGM2TLN1TOP1TP53I3TPM1TPM2TPM3TPM4TSNTUBA1CTUBA4ATUBB4BTXNDC5TXNRD1UBA1UBCUBTFUCHL1UGDHUPF1USP7VCLVCPVIMWDR18XRCC5XRCC6YBX1YBX3YWHABYWHAEYWHAGYWHAHYWHAQYWHAZ

Paper: PMC7924268
